Paper: PMC5459435
Source: Rummagene, which extracts columns of genes from supplementary tables. Genes are given as human symbols even where the study used another organism, and not in the table's order.

Column: pone.0178535.s016.xls-S14_Table-Unnamed_8
Caption: **S14 Table**  Genes with promoter affected by DhMRs in the BPA-exposed population.(XLS)  Click here for additional data file
Genes (62): RSPH3 EPHB3 RAPGEF3 RPS6KA5 RAB21 SNRNP70 NOL6 IQUB GOLGB1 S1PR4 ATP2A1 SMAP2 SPATA20 ADAMTS7 ASIC1 BAP1 DEFA3 CHD2 CLDN20 HEPACAM2 LCA5L TCP10L ATP6V1B1 MUC21 ZNF680 NRK TRIM7 SPINK2 ASAH1 HIF3A SMARCD3 ALDOA TP63 VPS41 EFCAB12 PPP2R3C TBCK NFKBIL1 ERG PRDM12 AKR1B10 TRARG1 GPANK1 FABP3 FASTKD3 ARHGEF18 JMJD4 ACHE SCARF2 VPS25 SP7 GUCY2D NBPF14 MYL6B ZNF865 NBPF1 ARL17A CYP3A4 GGT6 DMD LINGO2 PLPP6

Column: pone.0178535.s008.xls-S6_Table-S6_Table_5hmc_level_in_promoter_of_human_imprinted_genes
Caption: **S6 Table**  5hmc level in promoter of human imprinted genes.(XLS)  Click here for additional data file
Genes (144): SLC22A3 ZIC1 DGCR6 TP73 LY6D L3MBTL1 CTNNA3 OBSCN HES1 ABCG8 HOXC9 ZNF331 ADAMTS16 PTPN14 PCNA E2F7 HOXA2 IGF2 KBTBD3 RPL22 PKP3 CERS4 DIRAS3 TFPI2 COPS9 ALDH1L1 HOXA4 FUCA1 SHANK2 OR11L1 PLAGL1 UBE3A RBP5 ZNF264 GNAS BMPR2 FOXG1 NEDD9 CHST8 CPA4 SLC4A2 CDKN1C MEST ACD SNRPN SPON2 KCNK9 HOXC4 BTNL2 FGFRL1 GRB10 NDN MAGI2 FASTK HOXA11 CDKAL1 FAM50B GABRB3 HTR2A B4GALNT4 HOXA5 TMEM88 OTX1 CTAG2 NKX6-2 PRDM16 GATA3 KCNQ1 CD44 PLPP2 GFI1 IL1B SALL1 CHMP2A SOX8 TMEM255B MZF1 CTNND2 DLX5 PURG EVX1 SLC22A2 GDNF MPC1 SDHD LILRB4 OSBPL1A MKRN3 CYP1B1 PAOX INSL6 WT1 SLC67A1 ABCC9 CCNE1 ANKRD11 HOXA3 GRIA1 DVL1 KYAT3 WRAP73 NNAT GLI3 GAREM1 PEG3 APBA1 COXFA4 NLRP2 ILK MAPK12 NGF EGFL7 CCDC86 LDB1 SGCE HOXB2 TMEM60 CDK4 CELF4 COL9A3 EPS15 PEX10 LMO1 OSBPL5 PHPT1 IFITM1 HOXB3 DOK7 ATP10A FOXF1 VAX2 DLK1 LMX1B CSF2 GPT DHCR24 TMEM52 ZFP36L2 HSPA6 CCN1 H2BC26 SIM2 PHLDA2 DLGAP2

Column: pone.0178535.s008.xls-S6_Table-Unnamed_1
Caption: **S6 Table**  5hmc level in promoter of human imprinted genes.(XLS)  Click here for additional data file
Genes (147): FGFRL1 SLC4A2 OSBPL5 COPS9 MAPK12 HOXC4 CHMP2A TMEM60 HES1 CSF2 HOXB3 GPT PLAGL1 ACD SALL1 ABCC9 DLX5 IGF2 B4GALNT4 ATP10A WRAP73 MKRN3 MPC1 KYAT3 KCNK9 PTPN14 SNRPN DLGAP2 GLI3 NNAT ILK TFPI2 FASTK PHLDA2 CTNNA3 LILRB4 NLRP2 DLK1 MZF1 HSPA6 ZNF264 CELF4 HOXC9 ZNF331 PLPP2 ABCG8 FAM50B GABRB3 CTNND2 CCNE1 GNAS TIGD1 CDKN1C NDN PRDM16 KCNQ1 OBSCN ZNF550 ADAMTS16 SNURF IFITM1 NKX6-2 BMPR2 LMX1B IL1B PAOX E2F7 TMEM88 CYP1B1 SGCE PHPT1 OR11L1 ZIC1 HOXB2 SOX8 HOXA2 HOXA5 SLC22A2 WT1 ZFP36L2 SLC67A1 CCDC86 CPA4 UBE3A CERS4 HOXA4 GDNF CCN1 ZIM2 LY6D H2BC26 BTNL2 GFI1 NEDD9 CHST8 PCNA GAREM1 SDHD LMO1 GATA3 FOXG1 EVX1 MAGI2 PEX10 SIM2 DGCR6 HOXA11 NGF SHANK2 KBTBD3 DOK7 CD44 VAX2 CDKAL1 KLF14 EPS15 SPON2 RBP5 TMEM52 HOXA3 TP73 LDB1 DVL1 EGFL7 ANKRD11 COL9A3 SLC22A3 GRB10 FUCA1 ALDH1L1 MEST FOXF1 RPL22 HTR2A OSBPL1A PKP3 CTAG2 DHCR24 TMEM255B PURG DIRAS3 OTX1 APBA1 CDK4 GRIA1 L3MBTL1 COXFA4

Column: pone.0178535.s017.xls-S15_Table-Unnamed_13
Caption: **S15 Table**  Genes with gene body affected by hyper-hMRs in the BPA-exposed population.(XLS)  Click here for additional data file
Genes (123): RAPGEFL1 NAXE NOL4L CDCA3 DAO LPAR1 ZNF180 TRIM33 TATDN2 NRK LRATD2 EPHB1 EFCAB13 ABCD1 ADAM21 RPS24 COL6A6 FAM151A CXCL13 HSPB6 MLH1 SAPCD1 ETFBKMT SEC14L1 MYO1A STRADA ELFN2 PPFIBP2 KICS2 TMEM145 CGREF1 PRR27 VANGL2 NOS1 NAT1 METTL3 ZFP37 BCAS2 ATP6V0A2 RNF180 TUT4 GREM2 F5 CPT1C GPR156 VAV1 SPTB SPRR1A EDRF1 NHEJ1 ZNF454 MSL1 SEMA4C ZDHHC2 CCDC34 MBD1 DYRK1B RIPOR1 MX2 LAMP3 CCDC33 TPSG1 ANGPT4 ALPL ARHGEF18 POLD4 GTF3A EMC10 CHGB IL36A CAPN12 CABP2 OCIAD2 PFDN6 GNA14 TESK2 DCTN6 INPPL1 TREH MBD3L1 CCL2 PTPN11 AFAP1L1 TRABD2B WDR19 MAB21L3 PRPF31 CELA3B VSIG2 FLG SCN3B DROSHA SLC5A8 DPYSL2 TLCD3A IL32 SCGB2B2 PRDM12 MAPK15 C1orf216 SERPINF1 KIR2DL3 METTL21C ITGB1BP1 TMEM185B MUC16 ARHGAP17 SCRN1 SPC24 PHYHD1 CAP2 ADCYAP1R1 TNXB RAB8A MEF2D MUCL3 MED28 TPM3 NBPF10 RGS11 NKAPL CAPSL IGFL2

Column: pone.0178535.s010.xls-S8_Table-Unnamed_13
Caption: **S8**  Genes affected by hypo-hMRs in BPA-exposed population.(XLS)  Click here for additional data file
Genes (560): GADD45GIP1 ZBBX TAOK2 EPC1 NBAS KMT5A ATAD2B ATP5MC3 DCN ACOT12 SNX16 SHH KAZALD1 KBTBD8 TMEM92 TNRC6B CBLL2 KLHL42 MINDY4 HTR3A NDUFV2 SEL1L PCDH7 COL5A3 DCDC1 MINAR1 STIM2 RPS29 UBAP2 RSBN1 GATB MACIR ADRA1B TCAIM IRX2 ZBED5 UPK3A ROR2 SBNO2 ACO1 RFC3 LEMD1 COL19A1 CTH IGF2BP2 NPBWR2 SCLT1 SHFL AUTS2 TGIF2LX MAF ZBTB47 P2RX5 TAF4B SPINK14 GLCCI1 GPR37L1 MTUS1 INTS13 AGMO C6orf118 LCA5 E2F3 SNX18 HDGFL1 RFX3 DMD MTUS2 RSPH3 HEMK2 PRDM7 SLC1A2 TRPS1 ITPRID1 RASGEF1B QDPR DIPK2A CCL24 TENT4A POU5F1B SIK1 SLC25A43 UBTD2 SBF2 KCNS3 LIMS3 AR SPRY2 SMAP1 KIDINS220 GNAT3 LRRC4C ADCY8 XYLT1 PIP4K2A NLGN4X GLDC OR52B4 PAGE3 GOLGA5 CALM2 SLAIN2 DCUN1D1 STXBP6 SYNJ2 SPOCK3 CNKSR3 PSMD13 CYSTM1 ZFP42 TBC1D3C ZNF267 RELN UBAC1 HSPA1L APOB PRR11 CNTN4 PTPRD POFUT3 NBEAL1 ENPP6 MAD2L1 GNA14 EDA GXYLT2 EXO1 CEP126 TAC1 BPNT2 RBMS1 FGF7 NEGR1 ACTBL2 ATXN7L1 PFDN1 CENPC UBQLN1 GPC3 ZNF717 RAB11FIP2 FAM170A NPNT RBBP8 TANK PIP5K1C ZNF516 ATP1A2 KCNU1 MPPED2 BTBD9 KMT2C WSB1 LRRC7 SENP5 CATSPERQ ARHGEF37 MAT2B USP14 S100PBP GLTP UBE2D3 ARHGDIA BLTP1 MIPOL1 NKX6-1 ZFPM2 ARHGAP40 ROBO1 SDC3 ACAA1 IRAK1 SPTLC3 HELB ARHGAP12 DUSP10 STARD7 PKN2 EVX1 PDHA2 INSC F2RL1 LRRTM3 SEZ6L KCNE4 CYP2C9 PPP2R5A DLGAP1 SUMF1 UBE3C D2HGDH THRB ACAA2 HFM1 GPR137B AP1M1 WASHC2A NPBWR1 EHF ITGA1 DSEL NT5E ABCC12 STK39 GPR173 DISP3 SLITRK1 SOX3 MKX PIAS2 POTEH RAD23B GULP1 CCDC141 PRAG1 ALG10 BNC2 SLC39A12 RIPK2 SPATS1 CST7 UNC13C F2RL2 DDHD1 GPR39 DLD PML HNMT FOXP1 CCT8L2 AKAIN1 TMEM45A GIPC1 FOXD4L4 AP1S3 PLGLB2 RAB2A PGRMC2 SHOX SLCO4C1 VRK1 OR4A5 SLC8A1 LNPK XIRP2 CHRM3 ALKBH3 IL1RAPL2 HIF1A NDUFB9 CDK11A UBE2L3 PRDM1 KLHL1 FDX1 FGF20 ARAP2 MINK1 TMEM232 HBEGF FASTKD3 CLDN23 HYAL4 ADGRL3 GBP4 PLPP3 EBF1 PIAS1 RSPO2 PDC TNFRSF11B TLE4 ANK3 SEL1L3 PLPP2 TYRP1 GPX4 CTLA4 SIN3A PHF2 ANO5 ZNHIT6 KLF12 FMN2 NMBR FRG1 SLC40A1 FOXD4L5 TNMD SF3B6 PREP PDZRN4 CDH13 MGST2 BAZ2B TRPM3 ARHGAP23 EPS15L1 TPP2 SOX6 KHDRBS3 PCDH11Y GALNT5 ADAM18 TMEM244 EDC3 TNS2 PRDM15 SMN1 EFHD1 MCM5 C6 ANKHD1-EIF4EBP3 CELF2 ARHGAP35 RPTOR KITLG RPH3AL MTMR3 SLC6A15 TACC1 SANBR NTM ASIP TBC1D2B CCDC54 TMEM135 FOXN3 CAVIN4 ADAMTS2 DPYSL2 CFHR4 SDK2 PFKFB3 CEP170B ABHD16B CAMKK2 CEACAM8 OPRM1 POLR2E SORCS3 NTSR1 CD36 SACK1B LRFN5 CAP1 TBX18 SP3 SOX11 MAL2 C2orf66 HIP1R SDK1 VTA1 CHRD POU2AF2 LDAH FIGN RASGRP3 EIF4ENIF1 CHAC2 TOX2 KLF6 FBXO15 SVIP POU6F2 STK10 CACNG3 MC3R CYP4F8 TFDP2 SIAH2 TNFRSF11A HCN1 RERE INSYN2A PTCHD3 GPR176 DAZAP1 SMC2 TLL1 TRPM7 SRSF11 SPTSSB ADGRB3 EPHA6 TENM4 ELAC1 ICA1 COL5A1 LRIG3 MAST4 SMCO1 SEMA3D RASL11B LINGO2 ORMDL1 POLR2J2 TSHB C12orf42 SLAIN1 ACTN2 CHSY1 CHKA C14orf39 POU1F1 ARMH4 RAB18 DNAH9 WDR27 SNX8 CUL3 FBXL7 MMP13 FHIT SIK3 PCDHA4 NUDT12 GBE1 PSMC1 EXOC6B SEMA6D NTRK3 PJA2 CDH18 RYK PIK3R1 MGA PMEPA1 LILRA5 GATAD2A TRABD2A NOL4 ZKSCAN2 MTAP RBFOX2 NSG2 HDAC9 DLG2 TDRD3 ARHGAP18 BFSP1 RTTN NXPE2 SPDYE8 ARPP21 TAF1C TMEM229A NOTCH2 ANOS1 MED13 NR2E3 TINAG MRGPRD DPP6 PIK3C3 MBTPS1 WARS2 CDH2 DGKG GALC AFG2A ASAH1 LRIG1 PPIAL4E ME1 SCAPER DYM AGA LAMA2 KCNH7 FTMT KCNJ2 ANKRD7 TTLL11 MYOM2 MAGEB2 ZNF263 CNIH3 IRX5 DMRT2 CACNA2D2 SERPINF2 TXNDC11 SEMA3A NAALADL2 UNC5D CACHD1 TBX3 VWC2 CNTNAP5 GRK4 DLG1 CDH8 BAGE CSAD ABTB1 PNISR HPGDS TSLIG3B RPS6KB1 SCAF8 ZNF337 NCOR2 DNAAF6 FAM135B CCND2 COL9A1 PRCP COL21A1 RNF10 RABGAP1L CALCRL ASGR1 LY6G6F RSU1 CEBPD SPACA1 PRR20E PRPF38A FAM91A1 RP1 KDM2A PABPN1L LMF1 RABAC1 GDPD5 B4GALT5 COL4A4 GRM3 OGDH CHSY3 RPS6KA3 TREH LAMP1 TCF4 GLI2 RSPH10B TWIST2 RETNLB VKORC1L1 KALRN C8orf44-SGK3 GPC5 GPAT2 MTERF4 TRAPPC9 CXXC4 SREBF1 MCHR2 FSCB ATP5PF AKR1B10 SHISA9 FAM180B PAK2 THSD7A TMEM120A CDH4 APPBP2

Column: pone.0178535.s015.xls-S13_Table-S13_Table_Lowly_expressed_genes_in_sperm_was_affected_by_hyper-hMRs
Caption: **S13 Table**  Lowly expressed genes in sperm was affected by hyper-hMRs.(XLS)  Click here for additional data file
Genes (37): MYL9 PRPF40A SCRN1 GNPTG TPTE LMAN1 NKAPL MLLT10 MANF RGS5 CCL2 SEC62 PPP3R2 RPN2 RTRAF TNRC6B MRPL3 ATP5PO STRADA PLP2 FYTTD1 MLH1 SYNE2 ARCN1 PPP2R3C CTNNB1 LRRC46 CIMIP4 ROPN1 APOD CAMTA1 ENG GBF1 TIPRL DYDC1 MRPS24 SERPINF1

Column: pone.0178535.s015.xls-S13_Table-Unnamed_1
Caption: **S13 Table**  Lowly expressed genes in sperm was affected by hyper-hMRs.(XLS)  Click here for additional data file
Genes (32): MRPL3 TNRC6B ARCN1 PPP2R3C SCRN1 CCL2 GBF1 MLH1 APOD PPP3R2 GNPTG MRPS24 SYNE2 ROPN1 LRRC46 PLP2 NKAPL RPN2 MYL9 RTRAF CAMTA1 FYTTD1 CIMIP4 CTNNB1 MLLT10 SERPINF1 RGS5 PRPF40A LMAN1 ENG TIPRL DYDC1

Column: pone.0178535.s014.xls-S12_Table-S12_Table_Highly_expressed_genes_in_sperm_was_affected_by_hMRs; pone.0178535.s014.xls-S12_Table-Unnamed_1
Caption: **S12 Table**  Highly expressed genes in sperm was affected by hMRs.(XLS)  Click here for additional data file
Genes (67): HSPA1L EFHD2 SPATA6 SPATA20 HCN4 HMGB4 RNF44 MAPK15 NFIC TMEM120A HOOK1 APLP1 RTN4 ATG3 BSCL2 GARIN6 TSPYL5 SPATA12 MYL6B UBAP2 DCUN1D1 DYRK1B SCMH1 CHD2 CXXC1 ZFAND6 EPB41L3 NSD2 ETNK2 NDEL1 DBN1 RFX4 GPI TRMT5 PHETA1 TENT5C TNP1 SBNO2 EMC10 CEP112 TSSK6 DHX36 CUL3 MEIS3 USP25 PRKCSH TPGS2 CLIP3 MAP4 QKI SLC66A2 TBX1 SPATA18 RNF138 PDE4A RERE RAB3IP YY1AP1 RNF133 TAF10 RRBP1 UBAP2L BAP1 SEC14L1 ZBTB47 ZFAND3 RAD23B
